Paper: PMC3736576
Source: Rummagene, which extracts columns of genes from supplementary tables. Genes are given as human symbols even where the study used another organism, and not in the table's order.

Column: NIHMS499254-supplement-1.pdf-15-Gene
Caption: same dose of metformin (0.1% w/w) resulted in a 4.15% extension of mean lifespan (**Supplementary Fig. S1**)
Genes (15): CISH, G6PC1, GAPDH, GK, IL10, IL6, MT-ATP6, MT-CO1, MT-CO2, MT-ND1, NDUFAB1, NRF1, PCK2, SOCS2, TFAM
